Paper: PMC9478217
Source: Rummagene, which extracts columns of genes from supplementary tables. Genes are given as human symbols even where the study used another organism, and not in the table's order.

Column: medi-101-e30619.nxml--Gene_name
Caption: between common DEGs. By using the MCODE plug-in of Cytoscape, a PPI network comprising **1**  The top 10 degrees of key genesAURKACDK1MAD2L1CCNB1FANCITOP2ACCNA2DLGAP5RFC3CKS2
Genes (10): AURKA CCNA2 CCNB1 CDK1 CKS2 DLGAP5 FANCI MAD2L1 RFC3 TOP2A
